Source: Rummagene, which extracts columns of genes from supplementary tables. Genes are given as human symbols even where the study used another organism, and not in the table's order.

Genes (7): ALKBH5 FTO IGF2BP1 IGF2BP3 METTL14 METTL3 YTHDF2
Column: fgene-12-825109.nxml--Type
Caption: The diagnostic value of m6A-related regulatory proteins in BC is summarized (**Table 2**)  The potential of m6A as a diagnostic and prognostic tool in bladder cancerWTAPMETTL3ALKBH5m6AIGF2BP3FTO

Genes (5): ALKBH5 FTO IGF2BP3 METTL3 WTAP
Column: fgene-12-825109.nxml--m6A_regulator
Caption: The diagnostic value of m6A-related regulatory proteins in BC is summarized (**Table 2**)  The potential of m6A as a diagnostic and prognostic tool in bladder cancerWTAPMETTL3ALKBH5m6AIGF2BP3FTO

Paper: PMC8787278
